Paper: PMC4169732
Gene lists read by software from the paper's tables and supplementary files (Rummagene). Names were converted to human gene symbols, whatever the organism studied; row order is not kept.

Column: NIHMS605974-supplement-1.docx-0-Supplementary_Table_1_Genes_included_on_the_PGx_Platform
Caption: community, with associations to, or under investigation for, a wide variety of drug phenotypes. **Supplementary Table 1**
Genes (83): ABCA1, ABCB1, ABCB11, ABCC2, ABCG1, ABCG2, ACE, ADRB1, ADRB2, AHR, ALOX5, APOA1, ARID5B, BDNF, CACNA1C, CACNA1S, CACNB2, CES1, CES2, COMT, CRHR1, CYP1A2, CYP2A6, CYP2B6, CYP2C19, CYP2C9, CYP2D6, CYP2R1, CYP3A4, CYP3A5, DBH, DPYD, DRD1, DRD2, EGFR, ESR1, FKBP5, G6PD, GLCCI1, GRK4, GRK5, HLA-DQB3, HMGCR, HSD11B2, HTR1A, HTR2A, KCNH2, LDLR, MAOA, NAT2, NPPB, NPR1, NR3C1, NR3C2, NTRK2, PEAR1, POR, PTGIS, PTGS1, RYR1, RYR2, SCN5A, SLC15A2, SLC22A1, SLC22A2, SLC22A3, SLC22A6, SLC47A1, SLC47A2, SLC6A3, SLC6A4, SLCO1A2, SLCO1B1, SLCO1B3, SLCO2B1, TBXAS1, TCL1A, TPMT, UGT1A1, UGT1A4, VDR, VKORC1, ZNF423
